Paper: PMC4591107
Gene lists read by software from the paper's tables and supplementary files (Rummagene). Names were converted to human gene symbols, whatever the organism studied; row order is not kept.

Column: NIHMS683742-supplement-supp_table.xlsx-Table_S6-Unnamed_1
Genes (1273): AACS AAR2 ABCA13 ABCA2 ABCC10 ABCC5 ABCD4 ABHD16B ABHD17A ABHD4 ABT1 ACAD8 ACD ACLY ACSL4 ACTG1 ACTR1B ACTR8 ADAM9 ADAMTS10 ADCY7 ADGRG1 ADIRF ADO ADORA2A ADPRS ADRB2 AEN AGAP2 AGFG1 AGPAT1 AHRR AIFM2 AIRE AK2 AKAP1 AKNA AKT1 AKT2 ALDH3A2 ALDH4A1 ALDH9A1 ALKBH3 ALKBH5 ALX3 AMDHD2 AMIGO3 AMPD2 AMZ2 ANAPC13 ANAPC2 ANKLE2 ANKRD54 ANKZF1 ANO8 ANXA3 AOC3 AP4B1 APBB3 APEH APEX2 APH1A APMAP ARF1 ARF6 ARFGAP1 ARFIP2 ARG1 ARHGAP24 ARHGAP29 ARL2BP ARPC5 ARPC5L ARRDC2 ASAH1 ASB1 ASB13 ASB16 ASB6 ASCL2 ASF1B ASPH ASTN2 ATF4 ATF6B ATG16L1 ATG16L2 ATG4D ATP11B ATP2A3 ATP5IF1 ATP6V1B2 ATXN1L ATXN7L3 AXIN1 B4GALT7 BAP1 BCDIN3D BCKDK BCL2L11 BCL7B BCL9 BCL9L BCR BECN1 BET1L BHLHE40 BICD2 BLCAP BLOC1S3 BLOC1S4 BMF BMP1 BORCS6 BRD1 BRD2 BRD8 BRPF1 BRPF3 BSDC1 BTBD6 BTG1 BTG2 BTN2A1 BUD13 C16orf54 C2CD2L C3orf18 C5AR2 C7orf25 C7orf57 C8orf58 CABIN1 CACNA2D4 CACTIN CALCOCO1 CALHM2 CALM3 CAMKK1 CAMTA2 CANT1 CAPN10 CAPN15 CARD19 CASP2 CBLL1 CBX4 CBX6 CBX7 CBX8 CC2D1B CCDC69 CCDC71 CCDC85C CCDC9B CCND2 CCND3 CCNI2 CCNJL CCNK CCNL2 CCR2 CCT6A CD163 CD1D CD8A CD93 CDADC1 CDC25A CDC42SE1 CDIP1 CDK16 CDK2 CDK2AP1 CDK5R1 CDK9 CDKN1B CDPF1 CDV3 CEBPA CEMP1 CENPB CENPT CERK CERS2 CFAP410 CFL1 CHAMP1 CHCHD4 CHMP1B CHRAC1 CHST12 CHST14 CHST2 CHTF8 CIAO1 CIC CIDEB CIRBP CIZ1 CLCN6 CLK2 CLK3 CLP1 CLPTM1L CLSTN3 CMTM3 CNBP CNOT8 COG8 COLGALT1 COMMD5 COMMD9 COPS7A COPS7B COQ9 COTL1 COX7A2L CPLANE2 CPNE2 CPSF4 CPT2 CREB3 CRTC2 CRY2 CSGALNACT2 CSNK1D CSNK1E CSNK2A3 CSRNP1 CTBP1 CTC1 CTDNEP1 CTDSP1 CTDSP2 CUEDC1 CXCR4 CXXC5 CYB561D1 CYB561D2 CYB5R1 CYTH1 CYTH2 CYTIP CYYR1 DAP DAPK2 DAZAP1 DAZAP2 DBH DBNDD1 DCAF11 DCAF15 DCAF8 DCANP1 DCTN5 DDIT4 DDOST DDX17 DDX28 DDX42 DDX5 DEDD DEF6 DEF8 DELE1 DENND2D DGCR6L DGKQ DHRS7 DHX38 DLAT DLST DNAH1 DNAJB1 DNAJB12 DNAJC14 DND1 DOK2 DOK4 DPF2 DPH1 DR1 DUS1L DUS3L DUSP1 DUSP22 DUSP7 DVL1 DYNLL2 E2F4 E4F1 EDC4 EEF1A1 EEF2 EFCAB14 EGLN2 EHD4 EIF2B1 EIF3F EIF4A1 EIF4A2 EIF4EBP2 EIF4G2 EIF4H ELK1 ELL ENGASE EOLA1 EOLA2 EPHB4 EPOR ERCC5 ERF ERGIC1 ERGIC3 ERLIN2 ERMARD ESRRA ESS2 EVI2B EXOSC3 EXTL3 F11R F13A1 FAAH FAAP100 FADD FADS3 FAHD2A FAM117A FAM120AOS FAM131A FAM131B FAM219B FAM43A FAM53B FAM53C FAM78A FAM89B FASTKD4 FBLN7 FBRSL1 FBXL14 FBXL6 FBXO31 FBXO41 FBXO46 FBXW5 FCRL6 FCSK FDFT1 FEM1A FHIP1B FHIP2B FHL3 FKBP1C FKBP5 FKRP FLYWCH2 FMNL3 FOS FRAT1 FRAT2 FRMD8 FRS3 FUT4 FYCO1 GAA GABARAPL1 GALNT12 GARIN2 GATA2 GATD3 GBA2 GBA3 GCC1 GCLM GCN1 GET4 GFI1 GGA3 GHITM GIMAP6 GLI4 GLIS2 GLOD4 GLT8D1 GLUD2 GLUL GLYCTK GMEB2 GMPR2 GNA12 GNAL GNAS GNB1L GNPTG GOLGA7 GORASP1 GORASP2 GPAT4 GPN1 GPN2 GPR162 GPR27 GPR87 GRAMD1C GRAMD4 GRB10 GRHPR GRPEL1 GSK3A GTF2H4 GTF3A GTF3C5 GTPBP2 GTPBP3 GTPBP4 GUCD1 H2AC6 H2AZ2 H3-3B H3C10 HARS2 HBEGF HDAC11 HDAC3 HDAC6 HDAC7 HDHD3 HDHD5 HERPUD1 HEXB HGF HGSNAT HHEX HIC1 HIC2 HIPK2 HK2 HMCES HMG20B HMGN1 HMGN2 HMOX2 HNRNPA0 HNRNPA1 HNRNPDL HNRNPH1 HNRNPK HNRNPL HNRNPUL1 HPCAL1 HPGD HS6ST1 HSD17B1 HSPA8 IDS IFFO1 IKZF1 IL10RA IL16 IL18RAP IL1R2 IL2RB IMPDH1 ING1 INHBB INKA2 INO80E INSIG1 INTS15 IRAK1 IRF2BPL IRF5 IRF8 ISOC1 ITM2B JADE1 JADE2 JDP2 JMJD8 JOSD1 JRK KAT2A KATNB1 KBTBD11 KBTBD4 KBTBD7 KCNAB2 KCNE3 KCNK6 KCTD10 KCTD12 KCTD2 KCTD21 KCTD5 KDELR1 KDM5C KHNYN KHSRP KIF21B KLF13 KLHDC3 KLHL21 KLHL26 KLHL36 KLLN KTI12 KXD1 LAMTOR1 LAPTM4A LAPTM5 LASP1 LBH LCMT2 LDB1 LDLRAP1 LETM1 LGTN LHFPL3 LHX4 LINGO3 LLGL1 LMBR1L LMO4 LMTK1 LNPK LPCAT4 LRRC14 LRRC47 LRRC59 LRRN1 LSM14B LSS LTAP1 LTB4R2 LTO1 LYSET LYSMD2 LZTR1 LZTS2 M6PR MACROH2A1 MADD MAEA MAFK MAN1B1 MAN2A2 MAN2B2 MAN2C1 MAP1LC3A MAP1LC3B2 MAP7D1 MAPK7 MAPK8IP3 MAPKAPK2 MAPRE2 MARK1 MARVELD1 MAT2A MAT2B MATN1 MAU2 MAZ MBD1 MBD4 MBTPS1 MCFD2 MDC1 MDH2 MED18 MED22 MED23 MED26 MED29 MED30 MEF2A MEF2D MEGF6 MEN1 MEPCE METRNL METTL13 METTL23 MEX3D MFN2 MFNG MFSD1 MFSD2A MGAT2 MGAT4B MID1IP1 MIEF1 MIEF2 MIF4GD MIGA2 MKNK2 MLEC MLF2 MLX MMS19 MNT MOAP1 MOCS3 MOGS MON1B MORF4L2 MPC1 MPI MPLKIP MPV17 MPV17L2 MRFAP1 MRGBP MRI1 MRPL10 MRPL18 MRPL34 MRPL49 MRPL9 MRPS25 MRPS30 MSL1 MSL3 MSMP MSN MTA1 MTA2 MTARC1 MTCH1 MTERF4 MTFR1L MTHFSD MTMR14 MUL1 MUS81 MVK MXD4 MYC MYCL MYD88 MYDGF NAA40 NACC1 NADSYN1 NAGLU NAT9 NAXD NCBP2 NCK2 NCLN NCOA5 NDEL1 NDST1 NDUFA10 NECAP2 NEIL2 NELFCD NEU1 NEURL4 NFRKB NHERF1 NHSL1 NICN1 NINJ1 NIPSNAP1 NISCH NLRP1 NLRX1 NOAZFP NOL6 NOL7 NONO NOP14 NPEPL1 NPHP4 NPRL2 NR1H2 NR2F6 NRBP2 NREP NRM NSUN2 NSUN5 NUAK2 NUP210 NXF1 OAZ2 OLAH ORAI2 OSER1 OVCA2 OXA1L P4HB P4HTM PABIR1 PABPC3 PABPC4 PACS2 PAG1 PAN2 PANK4 PARD6A PARK7 PARVG PATZ1 PBX2 PCBP1 PCBP2 PCDH11X PCGF1 PCTP PCYOX1L PDGFB PDHA1 PDLIM2 PDPR PEA15 PEF1 PEMT PEX11B PEX19 PEX26 PEX5 PFAS PFKFB2 PGAM1 PGAM2 PGAP6 PGM1 PGP PGRMC1 PHB2 PHC2 PHF1 PHF12 PHF19 PI4K2A PI4KB PICK1 PIEZO1 PIGC PIGG PIGO PIGS PIGT PIGV PIK3R2 PILRB PIP4P1 PISD PITPNM1 PITPNM2 PKIG PLA2G4B PLCB2 PLCD3 PLD6 PLEKHF1 PLEKHG2 PLEKHG3 PLEKHG4 PLIN2 PLPBP PLPPR2 PLSCR3 PMPCA PMPCB PNKD PNMA1 PNPLA4 PNPO PNRC1 POFUT2 POLD2 POLDIP2 POLDIP3 POLE3 POLG POLR2C POLR3E POLR3H POMT2 POP4 POU6F1 PPIE PPIF PPIL1 PPM1F PPP1CC PPP1R15B PPP1R18 PPP1R3F PPP1R8 PPP1R9B PPP2CA PPP2R2D PPP2R5D PPT1 PPT2 PRCC PRDM5 PRDM8 PRDX3 PREB PRKAB1 PRKCZ PRMT1 PRMT6 PRNP PRPF38A PRPF4 PRPSAP1 PRR33 PRRC2B PRSS36 PRXL2B PSD4 PSKH1 PSMB7 PSME3 PTBP1 PTGER2 PTGER4 PTGS1 PTP4A3 PTPN18 PTPN7 PXT1 PYCR2 PYGB PYGO2 QNG1 R3HCC1 R3HDM2 RAB11B RAB1B RAB35 RAB36 RAB3D RAB40C RAB5B RAB5C RAB7A RACK1 RALGDS RAMACL RANBP3 RAP2B RAP2C RASGRP2 RASSF1 RASSF5 RBM15B RBM17 RBM22 RBM3 RDH11 REPIN1 RER1 RETSAT RFLNB RGL2 RGP1 RGS14 RGS19 RGS2 RGS3 RHOB RHOBTB2 RHOF RHOT2 RIC8A RINL RITA1 RNF122 RNF126 RNF146 RNF166 RNF215 RNF220 RNF41 RNF44 RNF6 RNPEPL1 RNPS1 RPL7A RPN1 RPP25L RPS2 RPS6KB2 RPUSD3 RPUSD4 RRAGA RRS1 RSAD1 RSPO2 RTL6 RTL8C RTN4R RUSC1 RXRB S100A8 S1PR1 S1PR5 SACK1H SAMD10 SAMSN1 SAP18 SAP30BP SAR1A SARAF SASH3 SBF1 SCAP SCN5A SCN9A SCYL1 SDCBP SDF4 SDHD SDR39U1 SEC13 SEC22C SEC24C SELENON SEMA7A SENP3 SF1 SFT2D3 SFXN3 SGMS2 SGSM2 SGTA SH2B1 SH3BP5L SH3GL1 SH3PXD2B SHC1 SHMT2 SIN3B SIRT2 SLBP SLC10A3 SLC16A5 SLC25A29 SLC25A3 SLC25A44 SLC25A5 SLC26A1 SLC26A11 SLC29A3 SLC31A2 SLC35A2 SLC35A4 SLC35B2 SLC35B3 SLC35C1 SLC35E1 SLC37A2 SLC39A1 SLC39A13 SLC39A7 SLC45A3 SLC45A4 SLC46A1 SLC4A2 SLC4A4 SLC6A19 SLC75A1 SLC7A6OS SMAD7 SMARCD1 SMCR8 SMIM29 SMIM3 SMIM7 SMYD5 SNAI3 SNAPC4 SNAPC5 SNAPIN SNN SNRNP200 SNRNP70 SORT1 SPATA2 SPCS1 SPHK2 SPINDOC SPON2 SPPL2B SPRING1 SPRYD3 SPRYD4 SPSB2 SRCAP SRF SRPRA SRPRB SRSF1 SRSF2 SRSF3 SRSF5 SRSF6 SRSF9 SRXN1 SSR3 ST6GALNAC3 STARD7 STARD8 STAT6 STING1 STK16 STK25 STK35 STK36 STK40 STMN3 STRN4 STT3A SUGP2 SULT1B1 SUMO2 SUMO3 SUPT7L SURF4 SURF6 SV2C SWSAP1 SYNE3 SYNGR1 SYNPO2 SYS1 SYTL1 SYVN1 SZRD1 SZT2 TAB1 TADA2B TAF1C TAF5L TAF6 TAOK2 TATDN2 TAX1BP3 TBC1D10A TBC1D13 TBC1D25 TBC1D9B TBKBP1 TBL2 TBX21 TCFL5 TCP1 TCTA TDP2 TEPSIN TESK1 TEX261 THAP3 THBD THEM6 THOP1 THRA THTPA TIGD5 TIMCC TIMM22 TIMM29 TINF2 TJAP1 TLNRD1 TLR6 TM2D3 TMBIM1 TMC6 TMCO6 TMED10 TMED2 TMED4 TMED9 TMEM109 TMEM115 TMEM127 TMEM129 TMEM150A TMEM183A TMEM184B TMEM185B TMEM186 TMEM203 TMEM214 TMEM218 TMEM222 TMEM230 TMEM250 TMEM259 TMEM42 TMEM43 TMEM94 TMSB4X TNFAIP1 TNFRSF8 TNFSF12 TNPO2 TOB1 TOB2 TOGARAM2 TOLLIP TOMM40L TOP3B TOR1A TOR2A TP53INP2 TPCN2 TPD52L2 TPM3 TPRA1 TPST1 TRAF4 TRAF7 TRAPPC14 TRAPPC2L TREM1 TREML2 TRIM11 TRIM3 TRIM32 TRIM39 TRIM41 TRIM8 TRMT112 TRMT44 TRPV5 TSC1 TSC22D3 TSC22D4 TSNARE1 TSPAN14 TSPOAP1 TSPYL1 TSPYL4 TSSK3 TTC24 TTC31 TTC38 TTYH3 TUBB1 TUBGCP2 TUBGCP6 TWF2 TXNIP U2AF2 UBE2H UBE2I UBE2Q1 UBFD1 UBL4A UCK1 ULK3 UNC119 UNC119B UNC50 UPF1 URM1 USF2 USP10 USP19 USP20 USP21 USP22 USP35 USP38 UTP3 VAMP1 VARS2 VEGFA VENTX VIM VMA22 VPS26B VPS37C VSIG4 WBP1 WBP11 WDR1 WDR45B WDR5 WDR55 WDR6 WDR73 WDR77 WDR81 WDR82 WDR90 WDR91 WDTC1 WIZ WRAP73 WRNIP1 XBP1 XKR4 XKR8 XPC XRCC3 YJU2B YKT6 YTHDF1 YWHAH YWHAQ ZBED2 ZBTB14 ZBTB18 ZBTB22 ZBTB4 ZBTB40 ZBTB45 ZBTB47 ZBTB7B ZBTB9 ZC3H10 ZC3H12A ZC3H7B ZCCHC3 ZDHHC16 ZDHHC7 ZDHHC8 ZFAND2B ZFP3 ZFYVE21 ZKSCAN7 ZMIZ2 ZNF134 ZNF142 ZNF174 ZNF18 ZNF211 ZNF254 ZNF263 ZNF319 ZNF358 ZNF362 ZNF384 ZNF497 ZNF500 ZNF511 ZNF512B ZNF513 ZNF548 ZNF589 ZNF598 ZNF646 ZNF655 ZNF672 ZNF687 ZNF689 ZNF692 ZNF696 ZNF7 ZNF707 ZNF730 ZNF746 ZNF747 ZNF764 ZNF784 ZNF839 ZNF862 ZSCAN18 ZSCAN26 ZZEF1
